Source: Rummagene, which extracts columns of genes from supplementary tables. Genes are given as human symbols even where the study used another organism, and not in the table's order.

Genes (509): RSBN1, ALG6, GEMIN6, EIF1AX, NR3C2, PLAGL1, PPP2R2A, TET3, ZBTB8B, TCEAL6, CCDC144A, UMPS, DRAXIN, PPP3CB, FBXO46, ZBTB34, NOTCH2NLB, OR5H1, RNF222, ADAMTSL1, KALRN, ATP7B, CRACR2B, UNC5C, PAQR9, ZNF302, RGS4, ACSS1, TTC33, FAF1, LPAR4, YTHDC2, FRMD8, NKAP, E2F6, ARHGAP29, RNLS, CUL3, ZNF84, PLAG1, APPL1, ELOVL5, NRIP1, TMEM47, BOLL, ZNF445, HYPK, DEPP1, ANAPC16, LCP1, HMGB1, DPYSL3, BSDC1, ZNF557, DNAAF19, CLEC2D, ERBB4, PLEKHA6, STAMBP, VIPR1, DUSP6, GRIA2, KRTAP13-2, NCKAP1L, TEAD1, RPTOR, PIKFYVE, FXYD6, ENOX2, AGO1, FAM187A, RNF144A, LNX1, GDNF, CSTF1, ZXDB, ITSN1, CNOT10, RUNX3, CTDP1, ATF3, ASTN2, GPN1, MCL1, PAX5, SERAC1, NFKBIZ, OR10J1, PPP1R9A, TXLNB, APCDD1, KCNMB4, EXOC4, KREMEN1, DGKB, DHX33, BHLHE22, BEST3, KIF14, CTSK, OR2M3, CCNJL, PAPPA2, ZHX1, RUNX1T1, TPH1, GNA12, ARG2, MSN, SELENOS, DSC3, EIF2AK2, CRCP, PIM1, POLR3F, MAN1A2, PCDHGA10, TRPC4, CCNT1, EBF1, BORCS5, VIPR2, CEP250, EOLA1, DTX2, RGS8, ODF2L, TP53, MAPK9, F13A1, CLEC1A, BCL2L11, TRIM65, TP53AIP1, TCEA1, KIF21B, INSM1, TMEM272, LIX1, RTRAF, GRAMD1B, LRRC63, CLDN9, TPM1, PLEKHA8, KCNK12, TRPM7, RSPH3, PYM1, STX1B, LRIT3, AK7, HIF1AN, PLEKHA3, RRN3, PRRG4, LVRN, SCP2, DPY19L3, MACC1, B3GALNT1, KIF2A, AGO2, COX15, BNC2, TMEM135, NCAPG2, DUSP4, PURB, SENP2, ELP2, NOTCH3, MARCHF9, FAM219A, AGAP2, PLEKHM3, CSNK1D, TPST2, ZNF888, SPATA13, UCP3, KPNA1, CRB2, RAB8B, RAB7A, SLC43A2, WWOX, DYRK4, ZDHHC23, GRIK3, CLPB, ZNF248, EXOC7, ADK, IGSF3, PADI2, KIAA0319L, ULK2, ACVR2A, FGF14, VLDLR, CNGB1, TRERF1, CDKL5, SDHC, FBXO3, ELOVL6, IMPG1, KCNK15, IRF1, TNKS, ERP44, HSF1, TLCD3A, RAB35, LYPD6, GUCA1C, DOCK5, HOXC11, EPHA10, CCDC141, DTWD1, IL2RB, KLHL34, FZD2, RASGRF1, APOL6, RAD23B, DBT, PARP8, RB1, VTA1, LCOR, SESTD1, PUS7L, PIGG, TNIK, SMKR1, SLC30A7, UEVLD, GABARAPL1, PFKFB2, CDC6, OR2A12, RASAL1, SCD, TRAPPC9, FAM111A, TEC, FKTN, LBR, APAF1, ZCCHC24, CHRM3, FAM131B, ZNF577, OR5AN1, BARD1, FYB1, PRR12, FGF2, ARIH1, VMAC, PLAU, SPG7, HECW1, LPL, SAP30L, RINL, PSAT1, LRRC75A, MRAS, MPPED2, GOLGA7, DDHD2, CABLES1, ST8SIA1, SLC38A1, ZNF652, PJA1, ARHGAP1, PC, IL17RD, PITPNC1, SLC6A2, DDHD1, CNOT6L, STK10, MAP4K2, PLN, SCAMP1, METTL6, SYT11, ZSCAN20, SLC11A2, PPHLN1, GDF7, SPARC, NOX4, ASXL2, KYNU, OR2L2, LMTK2, QTMAN, ARHGAP18, BGN, UPB1, ZCCHC14, KCNJ3, GPR139, SLC8A1, NPNT, YPEL2, NYNRIN, CFL2, BLZF1, TNFRSF10D, FRMD4B, ANTXR2, SLC16A12, RIF1, DSE, ETNK1, FJX1, RAD21L1, MICB, TAGLN2, CCPG1, HNRNPDL, PLEKHJ1, NEU3, FGF5, ACOT9, AGPAT3, RNF38, B4GALNT2, PIGV, LIPT2, CMC1, GSTO2, HELLS, SMIM12, ZNF3, SNIP1, LPIN2, AGO4, ENPEP, FUBP1, SH2B1, TMEM8B, SLCO4C1, EMP1, KMT2A, FBXL22, YIPF4, PSIP1, BTRC, PPIP5K2, NOP16, ABCC1, MPRIP, ZNF766, EPN1, TRIM2, EPB41, LCORL, PIK3R3, ACOT11, TIGAR, PCYT1A, ABLIM1, NRDE2, CFAP54, APLN, KCNJ10, PPIE, CYP4F3, PPM1F, KLF1, ZNF587B, TNR, METTL8, NCBP3, FBXO34, RNF121, STX16, COA4, SEMA7A, PCDHA10, CSNK2A1, BRIP1, B9D1, RNF32, KRABD2, KCNB1, GFOD1, ATP6V0A2, PARP15, HP1BP3, SLCO1A2, GPR161, IFT70A, TRIT1, HPS4, AP3M2, SYS1, TRIP11, GUCD1, SRP19, ISCA2, LIN52, DNAJC30, LRIG1, SMIM43, NISCH, MGST2, ARNT2, PDLIM5, ZBTB37, HBS1L, DCAF5, RAB38, CABYR, OTOF, DGKI, C19orf47, INIP, INAVA, SLC5A10, ZHX3, YPEL5, CCDC97, CBLN2, CFAP92, KIRREL1, RNF41, HMGB3, SF3B1, CNBP, RAB10, ZNF280B, TCEANC2, MRPL17, CINP, ELOC, CHL1, LRP2BP, DIO2, TIMM22, RAB30, AP1AR, CCDC150, RAB6D, ZDHHC17, LEPROTL1, COA1, TNFRSF13C, DOCK3, INHBA, ZNF629, DLG3, PODXL, LARP1B, ARHGEF3, DGKH, FIG4, IGF1, ELF5, GLG1, WNT2B, GTF3C3, SMAP1, SPINK14, ZNF609, SYN3, ONECUT2, CSDE1, PTPRJ, UNKL, ZDHHC3, GATA6, CCR1, SLX4, ZNF225, CDH8, NID1, HOMEZ, CLTB, GCNT4, PIK3R1, KLF14, ZBP1, EOLA2, LIMD1, GUCY1A2, MAPK1, ZNF319, NKAIN2, ARF3, HPSE, MTCH1, SYT13, NEDD9, SPTBN2, SOWAHB, PLA2R1, SCN8A, KIAA0930, INO80D
Column: mmc4.xlsx-Sheet1-Unnamed_9
Caption: Supplementary Table IV

Genes (170): DCAF11, RAB8B, SMIM34, TCHH, CS, OR4E2, CA5B, CCDC150, SNIP1, DTWD1, GJB2, MSN, NPR3, FGF14, MRPL22, SLITRK4, SSC4D, SLFN5, GPR22, RICTOR, DLC1, SNX19, CNR1, EXTL2, BCL2L13, AGO1, DPH6, CTIF, CCDC97, CNBP, LIM2, RPAIN, PDZRN3, FBXO3, ERMP1, FAM169A, EPN1, RAB30, APLN, POFUT3, ST3GAL1, DBT, PPARGC1A, MOB1B, ELF5, KHDRBS3, INPP5F, DDR2, COA4, ZPR1, ZC3H6, MDM2, MED11, AGO3, INO80D, RLIM, FGF13, EFR3A, ZNF285, ANKRD7, INSM1, PAQR9, NDUFS1, SPINK14, CINP, MAF, TRIM33, CD2BP2, RNF121, TSPAN5, LRBA, ABCG2, CYP19A1, SUCNR1, KIRREL1, BCL2L11, KLF1, ATP6V1C1, SIM2, ST6GAL2, SEC62, SIRPB1, CDC6, MARCKS, SRP19, TMTC3, PLCD3, POU2F1, AKR1D1, KLF10, SLC11A2, TC2N, SEC22A, NMRK1, LDLRAD4, MCL1, GATA6, TMEM167B, PADI2, GOLGB1, B3GALNT1, ATF7, STRN, MTF2, TSPAN9, TNFRSF13C, DMBX1, UBXN2B, ANK3, THRB, FUT9, MXI1, SLFN14, RND3, NOX4, MCC, ZNF587B, CSNK1A1, GRIA1, CFAP65, UNKL, ZC3H18, CCR1, SLC9B2, TAL1, RORA, TCEA1, ARID4B, PPT1, EIF4EBP2, STXBP5L, MCOLN2, ZNF19, ABHD2, ABLIM1, ELK4, VWA2, SH2B1, KYNU, PTPN9, CMC1, ABCA9, DLG2, ELOVL6, ASXL2, PI4KA, LRRC3B, GGCX, QTMAN, CTTNBP2NL, PPP2R2A, NCR3LG1, TRIP11, YIPF6, YY1, TP53AIP1, MMD, TRAIP, JADE1, GALNT16, DEFB132, LIN52, BARD1, KPNA1, CBX5, OR1I1, ETFA, GPR135, TPD52L3, IMPG1
Column: mmc4.xlsx-Sheet1-Unnamed_10
Caption: Supplementary Table IV

Genes (2281): LILRB2, SLC25A46, SEZ6L, ELOVL2, NHEJ1, NUTM2D, ING5, STPG1, PIK3C3, ABCA9, NEO1, SLC1A2, ZSCAN12, AP1AR, BMPR2, PLXNA2, RFFL, LANCL3, C11orf71, IL11, PSMC6, TOMM40L, DHRS2, EPHA10, ABI2, TNIP3, PINX1, THEM4, IGFLR1, IL16, GLIPR2, CMC4, SIRAL2, ZBED2, MPP2, GJB3, ALKBH3, GSPT1, MOGAT3, CHRDL1, C19orf47, KLHL15, PPIA, SCRT2, SGIP1, MEST, LHFPL3, DISP2, CRACR2B, BCL2L14, MAPK1, SMAD3, RAB3IP, CENPO, PPM1A, NIPAL4, AKT3, HILPDA, ZNF425, PLA2G2D, GPLD1, NT5C3A, GET1, CAMK2N1, NDFIP1, RPRM, NTMT1, FANCC, TMEM8B, HTR2C, NIT2, TMEM263, CCDC71, TMEM164, DBNL, OR56A1, ZNF484, PAX8, AGAP1, VSIG8, RBM43, RTL8A, RORB, ADH1B, RANBP17, FAM219B, ZNF160, YAE1, CCDC122, ESPNL, FKRP, TTC21B, MAP1LC3A, ITPRID1, CSNK1E, LYPLA2, CEP44, RGPD1, ENOSF1, PPP1R3A, KDR, ADAM23, STAM, NAPEPLD, GKAP1, AMBRA1, ALG14, TIMMDC1, RAB43, CCR8, SAMD8, ZBTB24, SLIT3, RHOJ, APBA1, ORC4, ANO6, SP6, ADGRF1, METTL14, DENR, EOLA1, JPT2, RGS5, TCL1A, LRRC8B, SACK1F, USP20, PRXL2A, MAX, MAP10, ARL10, CD44, REL, SLC39A9, SEC14L6, PSMA4, FANCF, STAMBP, FAAH2, NSL1, RAB6B, ISY1-RAB43, TM7SF3, SLAMF8, IFNAR2, ITPRIPL1, AZIN2, IPO5, ATP11C, TEX261, SLC38A1, HOXC12, EXT2, CALB2, SH3BP2, NOXRED1, VEZT, TPRG1, DDX51, ZNF699, SRGAP2, FUT1, CCDC43, TESMIN, RAP1B, OR2G6, PGCKA1, TRIM4, PGR, TF, PPM1B, ZNF214, USP31, CTNNA2, ALDH1A3, SPRED1, SPDYE2B, DPYSL3, TENT5B, GRK7, PIBF1, CD302, NBPF4, ATF6, SRFBP1, DESI2, RAB8B, LRRC57, C2CD3, TENM3, SH3TC2, ZNF706, LRFN3, ATG14, ST8SIA3, FECH, AFG2A, TMEM183A, KCNK9, TMC2, TARS1, UMPS, LIN9, RAD51B, CRADD, SMPDL3A, XIAP, CMSS1, HIPK1, ACOT13, ARNT2, LUZP4, IMPACT, CREG2, CCDC85C, MID2, NKAIN3, B4GALT7, GLUL, FBLN5, TMEM213, LRRC7, NUTF2, ITSN1, DISC1, AFF3, GEN1, ST3GAL1, APOLD1, PFKFB2, ATXN3, KLK12, DRG1, DCLK3, TCEAL1, CRLF3, PFKFB3, CREG1, TCTN2, SRPRA, KRTAP9-4, FBXL3, ARSB, TMEM222, RAB11FIP4, EPN1, TICAM2, C2CD4C, TMEM255B, ELAVL1, TUBGCP4, TMEM154, MGAT4D, FBXL4, GRID2, SEMA6D, CSRNP2, XRCC4, LIMD2, GPR68, OR4E1, DCN, WDR93, TLK2, C22orf39, MED20, RIMKLA, ZNF233, INHBA, GABRA1, PPP1R18, AMIGO1, ARID4A, TMEM182, HPS1, LUZP1, ZNF557, GFRA1, NUDT13, WNT5A, LMO4, POU3F2, KNL1, SCUBE3, STK25, FAM236A, ADAR, ZNF562, C9orf153, TBCE, CFAP44, AMACR, MBTPS2, ZNF292, ZNF521, ATP6V1A, ZNRF3, XRCC3, SEMA3D, CHMP3, HIVEP3, GDF11, C3orf62, NHERF4, REEP1, ZMYM5, METTL15, TCAF1, AKAP5, LIN28B, LCA5, PERP, CDH10, BLTP3A, NOPCHAP1, SCOC, AP5S1, INKA2, RNF157, CRPPA, RBM33, CDH11, NUPR1, TACR2, EGFLAM, DCAF7, NTRK3, RSBN1, SEC14L5, RBP2, SRXN1, KAT2A, XPO7, TIMM23B, TM4SF18, CHRND, RTF1, LRP6, AKIRIN1, CACNB4, RNASEH2C, OR1D2, MXRA7, SLC13A1, CCDC141, TTC34, BAG1, ZNF605, VEPH1, MAPK11, RAP1A, CLEC4E, NFATC3, ARL14EPL, MS4A14, KAT7, SPDYE3, SLC2A14, LYRM7, MRPS17, BPIFC, BCAT1, NRG1, FRAT1, SORT1, HEPACAM, ZNF766, NOAZFP, SCN1A, DSC3, MAP3K19, NIBAN3, USP36, EMILIN3, UCK1, TRPC6, MIDN, BMP10, POU3F4, RFLNA, DCAF5, TNFRSF1B, UBE3B, SGK3, VAV3, TAFA2, TMEM68, SRC, CDC42EP1, SETD7, SPOUT1, ZNF236, EPB41, POLDIP3, RHOBTB2, EGFR, GRPEL2, PIGN, POTEI, GSDMD, HNF4G, ZNF777, MIS18BP1, ZNF585A, MTMR1, PHF21A, PPP1R12A, CEP57L1, TIFAB, THOP1, CTSB, PLCXD2, GALNT5, ITGB1BP1, GCC2, PSMB7, LOC389831, TM9SF2, CDKN2B, SLIT1, CHST6, PTER, FXYD6, GSK3B, NT5C1B, SYT2, ZNF609, LSM8, GPR55, NUDCD3, MYLK3, ASTN2, OR8D1, INO80D, MAPK3, DKK3, ZNG1E, TNFSF10, ABO, TM9SF4, PEX11G, ADGRL2, OR1I1, WDCP, SLC11A1, HERC4, E2F3, HOXD1, PAX4, MAP2K7, METAP1, WDR33, ZFYVE27, LONP2, MCTP1, SSH1, UNC5C, OGFRL1, RNF130, L3MBTL1, ARPC4-TTLL3, NTNG1, MTHFSD, TFG, HECW2, TMC7, ALOX5, TVP23C-CDRT4, VANGL1, SDC1, ALG11, DNAAF9, ZKSCAN5, ESR1, SEC14L1, SPRY1, KCNK16, SPMIP4, POTEC, ZFX, LRRC27, SAMD4A, PTP4A2, SDR42E1, CABYR, MASP1, MARCHF8, ITGA11, HEMK2, CCDC125, TMEM50B, RIMS2, AURKA, DLST, OGDH, CD274, KDM3B, NDRG4, NCF2, TRIM25, C6orf89, ERG, KCNIP1, NLRP10, ZNF257, SRPRB, PTPRE, TIGIT, WNT9B, FBXL2, CBLN2, UPF2, AK4, DENND11, MS4A15, ZNF775, RDH13, CYBC1, TNKS2, MANEAL, ZNF283, RPRD1B, ARHGAP26, INSYN1, GRINA, SNTB2, KLF12, CYP7A1, VTI1A, FXR1, RAB11A, SAMD14, PATE2, GNA11, ERC1, PLEKHA6, MAP2K4, CIITA, RIT1, NME3, ARL17B, TTC5, GABARAPL1, SYNPO2, SETD4, RSPO1, KLRC2, ICOSLG, ZNF618, ANKS1A, LRAT, SLC4A5, SASH1, TTC39C, DOCK10, HPCAL4, ATP1B2, ANKRD46, CHST10, ZNF207, STARD3NL, ATP6V1C1, TCTA, ADAM19, PDXDC1, FANCA, SEMA3E, MTERF1, DR1, FNIP2, GABRR2, EFNA5, ZNF827, MCL1, SFTPA1, VRTN, IFT74, TOMM6, MBNL3, IKZF4, URGCP, ILF3, SOAT1, PKNOX1, CALD1, PLEKHD1, CELF2, FARP1, NUDT4B, OGA, SLC5A7, IFNGR1, SMIM12, DNAH14, LRTOMT, E2F2, SPMIP5, PLD5, TXNL1, INTS6, SLC24A2, DDA1, MMAB, PSD3, MMP14, CEP250, USP45, CLEC2D, CCNY, HAPSTR1, CD8B, KCTD21, ZFP90, JAM2, MARK4, EMC4, MAK16, VTA1, DUSP19, SGCD, UROS, ARHGEF3, MYO5A, GFI1, AGPAT3, ARSA, KLK2, MECP2, CHTF8, FASTKD2, EMC8, PRUNE1, MTIF2, ZNF793, ZSWIM4, DLG1, WDR48, GCM1, OXSR1, PTPRO, ROCK2, CD80, MZT1, SMPD4, VIPAS39, MGA, TOMM34, VPS53, FKTN, ADAMTS6, CPT1C, CACHD1, GRWD1, MAGIX, LCTL, KATNAL1, TM2D3, ZNF76, PIGG, KREMEN1, EFCAB6, DUSP28, PRDM15, SPDYE6, CRELD2, MOV10, PRSS23, CUL4B, PCYT1A, SLC30A7, INPP5K, P2RY2, ARID5B, SRGAP2C, SIRPG, HIF1AN, DCX, GABRR1, MTERF4, PCDHA3, DRC11, THSD4, ZBTB7B, NECTIN3, TNNT1, QRSL1, PML, SLC46A1, PIRT, ABHD2, TMEM174, SDC3, NAV3, JAG2, SCNM1, SLC10A6, FUT9, NFIA, ATP1A2, DHDDS, UBN2, MTARC1, SLC31A1, PRRC1, NKIRAS1, PDK1, TWNK, CLRN1, SLC48A1, WDR12, BDH2, IFRD1, TRIM9, SLC35E2B, SBNO1, FKBP5, PRKAR1B, AFF2, FZD5, ADD3, CROT, ZNF346, CADM2, OARD1, NSUN3, FRY, COMMD2, AGO3, HAPLN1, HNRNPA1L2, BAG5, MRPS25, ZBTB18, SHTN1, CDIPT, LNPEP, LRRC49, SDE2, WDR36, OSBPL9, TIMM17B, TMSB4Y, IL7R, ACSL1, PLSCR4, OR5H1, ARID1A, OVOL1, SNX30, LRP8, HSPB7, EFCAB11, METTL8, FLT1, IRGQ, RPF2, TP53BP1, MPEG1, ZBED11, TMEM167A, TMEM192, CYB561A3, TAF7L, RTKN2, CMPK1, ZNF782, MAPK14, FRMPD4, WIPF2, CDC42, ARL6, MYADML2, CDH6, NIPSNAP3B, AR, SGPL1, DESI1, DAG1, AAK1, MOXD1, PRDM11, CCNJL, ZNF558, ZNG1A, SPDYE9, DNAJC30, ZNF787, DYNLL2, NPHP4, LRRC8D, FMN1, CDIN1, ZNF275, MFSD6, PSMD11, CDK2AP2, LRP10, GAL3ST3, KRABD2, KIAA1549L, RNF139, PKD2, LDLRAD4, LONRF2, FIGNL2, PPP1R1C, DDX42, MYO3A, FKBP14, THAP6, ECM2, TAF7, GPR155, MAP4K4, GPC6, BATF, CRKL, FGF2, FAM133B, SPATA6, SNX19, SPRTN, CALU, ZSWIM7, A2ML1, HOOK3, WASHC1, SLC67A2, ACSS1, SAMD10, ZNF354C, OR51G2, MID1, NRBP2, PLXNB2, G2E3, CFAP92, CRYBG1, SPDYE14, USP53, LZTS1, LRRC63, WDR82, USB1, XKR7, CLDN1, CDK15, HPSE, CASP14, APCDD1, NOX4, ZFP1, MAFF, DENND1A, SUV39H1, ST7L, RXYLT1, CORO2B, SESN1, WWTR1, RAB11FIP3, FBXO21, BTBD3, ATXN1, MS4A13, FAM227A, SFMBT2, ACVR1B, ANGPTL2, UBE2QL1, CCDC89, SLC39A14, ANXA11, MARCHF7, ANTXR1, AP1M1, VEGFB, ZNF667, SPACA9, H3-3B, PPP4R2, ARMC3, SYT14, LYPD1, CEMIP, RSPRY1, IL33R, SCRT1, PCBD2, FBLN7, GNAQ, CRCP, CNR1, GMEB1, L2HGDH, CDHR3, CHP1, LMF1, COLQ, TOR1AIP2, TCAIM, DMAC2, GLS2, LIPA, FSHB, TGFBR2, BMF, DYRK1A, RAB36, TTC24, CDC14B, TWIST2, FCGR3A, SDK2, PACRGL, PRUNE2, GRAMD2B, GPR37L1, FUNDC2, MRE11, TET3, CIT, TRIM71, CHLSN, ANKRD39, CXCL14, BRCC3, TMEM107, HEG1, GFRA2, MTCH1, PER2, NEMP2, ERVW-1, WASF2, PRDM16, KIAA0930, ELAVL3, AEN, BAK1, CXCL17, ZNF436, RGS14, SNX11, ODF2L, LOXL2, MCIDAS, SQSTM1, SOD2, LTAP1, KLRC1, CLNS1A, PSME3IP1, METTL2B, ABCD3, XPNPEP3, KAZN, BTD, DIPK2B, TRPV3, GNG2, EIF3F, BLOC1S6, TRAPPC10, GRXCR2, CREB1, TMEM14C, SLC16A3, TUT1, LGSN, SS18L2, ETV7, ATOSA, ARHGAP19, LOXHD1, UBE2H, TTLL4, EPM2A, TUT7, RNF170, OR14J1, MEF2C, NIPSNAP1, NAA15, CIDEC, UCK2, CCDC198, NFATC4, STARD5, HACD2, FPR3, TBCK, SKI, AQP4, CPNE8, SORBS1, CDK20, GUCA1B, PXN, SOAT2, ABCC1, EIF4B, MXD1, THRB, FOXK2, SLC12A5, DIAPH2, SYN3, LIF, ZFP14, RPS6KL1, CDC25A, POC1B-GALNT4, SIRPA, INCENP, EIF4E3, CFAP68, SIK2, CD300E, SERPINB12, ZNF592, CLEC17A, PLEKHO2, LDLRAP1, RIN2, HDAC9, ARL1, CXorf38, PIK3R3, CNIH4, BSPRY, PATE3, FABP7, EDC4, OTUD6B, RGMA, VAMP7, PAG1, PYGO1, WDR76, OTOP2, FOXO3, SMCO2, MED22, BIN3, DPP8, PSG1, SELENOF, TMEM214, SCUBE2, KCNG4, CKAP2L, NME6, FBXO36, KIAA0319L, MOB3C, DDX3X, SLC4A4, CDCP1, PRR29, B4GALT6, MICAL3, NICN1, PDE1C, IL20, MGAT2, PLPPR1, RAG1, PCDH9, ATXN10, POLD4, CHST11, OPN3, FBXO25, PEAK1, PLXNA1, MLXIP, SENP2, RAB22A, IPMK, RTL4, TULP4, C1orf87, SUGCT, FAM204A, IL27RA, RIMS4, TPM3, FGFR3, IFNAR1, GPATCH8, ERVH48-1, PSME1, RASL12, COX19, HS3ST1, CLSTN2, THNSL2, PES1, TLCD2, UHMK1, MRO, PDE10A, KLF7, NCOA3, RASSF1, PLEKHB2, NEK6, CHD8, IBTK, NUDT4, LEPROTL1, SPTBN4, OR10K2, SAA2, OR2T33, SPDYE2, GRAP, MPZL1, VDAC3, RTRAF, MSR1, PHC3, SNX2, PGK1, ANKRD34C, PKP1, NLN, XIRP1, QNG1, ZFAND3, VSTM2A, SYT9, SULF2, EOLA2, TVP23B, RASA4B, PXMP4, MCM8, TEKT1, CXADR, PRPS1, GBX2, FAM177B, KRR1, SLC60A2, ZNF780B, CD34, GFAP, AGO1, KRT78, PANK3, MRTO4, SERINC1, SLC7A11, LRRC19, TMEM248, PDZD8, PPP4R3B, SHLD2, SREK1IP1, KCNA5, RPL17-C18orf32, RNASE8, KMT2A, NR1I3, LMBR1, ULBP3, FMOD, XYLT1, CD46, FMNL3, HMGXB4, RUBCN, ERC2, ATOH8, PLEKHA1, FOXN1, HEMK1, TMEM272, SLC50A1, TAGLN, EEIG2, SALL2, TGIF1, RASSF5, ERBB4, THAP2, LCOR, CACNG3, CMBL, SCN3B, LDHA, RCAN3, SORD, CYCS, CENPM, RFC5, NXF1, SRSF12, SLC25A53, SEPTIN6, ZFAND2A, SMYD4, GRIK3, CD300A, NR2C2, NCALD, ZNF106, SYT10, CALCRL, MBOAT7, ZNF677, CSRP3, NTAQ1, CAMKK1, PEG10, SLC26A9, NEIL2, EPM2AIP1, CERCAM, TTC14, GALNT4, ADAMTS17, GPRC5A, MAFB, AMZ1, MAD2L2, TMEM87A, BMAL2, LPAR1, SCAMP5, ABLIM1, MATN1, C2CD2, CLDN14, CYGB, FHIT, PIGV, KRT80, TSEN15, FAM120AOS, ABRAXAS1, OLIG2, SS18, FNBP1L, ST6GAL1, RINL, WDR89, ANAPC11, TNRC6C, KLHL11, IVD, KCNE3, TMEM9B, ATP5MG, KIAA0408, RBFOX1, LEPR, KLC1, CAMSAP2, MTHFR, PPP3CB, ARRDC2, EIF2A, ZNF566, UBXN10, EXOSC1, RAD51D, RNF19B, TMEM255A, NT5C1B-RDH14, PCNX4, ANKRD10, DCLRE1C, BTF3L4, CASP8, SLC7A14, ZNF25, ARHGAP5, DAPK1, MYH11, ASDURF, DEFB134, SP8, RGS8, ZBTB20, CYLD, STC1, CYB5A, TRIB2, PARVB, KPNA5, GALK2, SPDYE8, CPEB4, SVOP, GCKR, PRAF2, TMEM209, FAM217B, MTNAP1, NRG4, DTWD1, GALNT6, SYPL1, RABIF, JAGN1, UNC5D, ZNF714, TMEM25, ANGEL1, SIRT1, RNF41, BOLL, MIER3, PAPOLG, ACOT7, SMUG1, HOXB3, CDH8, SLC35B4, TUBA4B, CRISPLD1, AMER1, RBM8A, OLA1, RAB3B, CCDC32, TSPYL6, TNRC6B, ARB2A, FUZ, OR2A14, UNC93B1, ZNF154, NIPA1, GAP43, TLCD3A, PHKG1, GFOD2, GGCX, MRPL49, BMPR1B, SMAD5, CARD14, ABL2, HMOX1, CCDC187, ALS2CL, KIRREL1, REPS2, VSTM4, ZDHHC3, RANBP10, FSTL5, DDX23, SLC35H1, GARIN1B, XKR4, ANTXR2, AADACL3, ADGRG5, NPRL2, ZFY, MS4A1, ZNF395, CYB5R4, PARPBP, C6, SLC25A37, PAQR3, HCAR3, TMEM230, PTPN3, NDUFS1, OPALIN, BRWD1, TRIP12, ADCY6, LRATD1, DENND2C, PPBP, KLK10, LRRC58, PSMG3, ZNF772, ZNF790, KLHL27, DHX57, CLCN5, ZNF280D, YWHAZ, NMT1, NUMA1, ERCC4, SFRP1, PAK1IP1, IPO8, SAMD12, PCDH11X, SLFN14, KPNA1, KIAA0232, HSF2BP, MAST3, SH3GLB1, DPH6, TYW3, ENTPD6, AK9, BARD1, TMEM43, CTNNBIP1, TRIM35, ZBTB38, TNFRSF13C, WDR44, PON2, ZBTB9, GCM2, SHPRH, GRIN2B, SNAI2, DCLK1, ZNF512, KCNIP4, CAST, HES7, FRRS1L, CEPT1, SEMA4B, PPIAL4H, RNPEPL1, ARL11, C1QTNF7, KCNJ15, ARL14EP, SLC39A1, TTLL12, KCTD16, XCR1, TRPM8, FAM107B, ZBTB1, AFG1L, SAR1B, KCNK10, HMGCL, NKD1, CCDC6, H1-0, EPS15, LRRC8C, SHMT2, TCF12, PTK2, ERBB2, DRAM1, ELF2, PSMG4, OR1A1, EMX1, SLFN5, KCNQ2, MFAP3L, TPRA1, NEBL, RNF185, FRMD6, VAMP8, IL10, STMP1, MEGF6, SERF2, NUDT3, KPNA6, CCDC150, CDON, CCL14, HMSD, ILRUN, TREM1, CDH22, ZKSCAN1, LRPPRC, GTF2I, TNFRSF8, FBXO32, DNAJC17, TMEM267, ANKIB1, SERTM1, EAF1, OR2T10, ARIH1, REXO4, PRNP, STXBP4, BNIP2, EDA2R, STK16, PTAFR, C2orf72, P2RY13, SMAD2, PHF12, SLCO1A2, ANO10, DKK2, TMPRSS13, PPP6C, ANKRD65, PID1, AGBL3, THOC3, ST6GALNAC6, ZNF81, CD1C, RNF168, PDE3A, ZMPSTE24, GLB1L, CSNK1G3, TPST2, CCN4, RTTN, TADA2B, SLC10A7, TSNARE1, CALHM5, SSR3, MFAP4, DTD1, MIEN1, SHFL, RIC3, SCIN, HMGA2, MAP6, PLCE1, DUSP22, PHAX, MAGEB4, PPP2R5E, KCTD7, ZNF141, DEK, ZC3HC1, VAMP1, AGO2, ZBED3, PRKCB, NDUFV3, NBEAL1, CARD6, PTCHD4, CDH7, ZNF107, TMED9, ASB6, PCDH11Y, SERTM2, SRRM4, TFDP2, MAP2, PLEKHA5, DPH3, C9orf152, SUB1, PLEKHA2, SLC35A2, GNA12, CFLAR, MACROD2, METTL6, SPCS3, KCNJ2, RPP14, TRPC5, FLRT3, ATAD2B, ASNS, POC1A, SRSF3, GM2A, CLPB, TRERF1, PDE7B, CTPS2, CNOT6L, RNASE7, ELFN2, SLC15A2, SLC7A5, WDR31, NUP43, TXNDC12, AMOTL1, GPATCH2L, KIAA0513, CHAC1, OGFOD3, GRIK1, TMEM74B, DRAM2, NDUFA9, PTPRT, DAAM2, CUL3, MCMBP, SNX27, URM1, CCL18, GUCA1C, FOXA2, IKZF3, PIP4K2B, LIMS1, PNPT1, THY1, SLC30A4, RBM17, PSG7, STK17B, NFAT5, C2orf68, SFXN5, TNFRSF10A, CHAT, ZCCHC4, CBX3, REEP3, BSN, NCOA7, ZNF250, ZNF674, RNF113A, CHST2, PPP1R15B, CHIC1, MAVS, FYB1, ZDHHC5, PLS3, PASD1, IL1A, STAC, RTL5, ZNF821, C3orf70, ELP1, OTUD7B, ABR, SLC9A8, KLF10, TPH2, TTC23, ACAD8, CLEC7A, TCP11, LIPG, SLC13A5, PIK3CG, SELE, MAPK9, ARK2N, FGF14, PODNL1, ZNF24, PRPF4, PKIA, WDR7, RTL10, WT1, RSAD2, FAM161A, PTCD2, FAN1, NF1, AP3B2, CCL22, EPHA7, IFRD2, RPA2, ETV3, RIC8B, CALHM3, TRIP11, NFATC2IP, OPA1, ST6GAL2, ASB18, LRRC10, IRF4, ILDR2, RBFOX2, PEBP4, TBC1D32, CACNB3, XBP1, SMNDC1, CDS2, LCA5L, GIPC1, ATP7A, LRP4, OR2F1, KLF3, CYP19A1, SWT1, SYN2, EHHADH, OR52A1, ZNF2, MAF, CFAP418, KRTAP19-3, OS9, FOXL2, NBPF20, COL26A1, GNG11, CYREN, PSPC1, CCDC90B, SLC26A2, TDRP, ASB15, COX11, MAGI2, GOLGA2, ZC3H14, ART4, RBM39, C1orf115, CD247, ARHGAP28, ZCCHC10, CCDC121, PDPK1, CHM, POTEA, CD38, PPIL6, FHDC1, FRRS1, SP110, IPPK, PADI2, TMEM47, SETDB2, IL5RA, CCDC25, UGT3A1, ZNF518A, PGAP2, TPM4, TIAM1, TMEM59, FHAD1, PTBP3, SPDYE13, SKA3, IQSEC3, SRSF6, SLFN13, ZNHIT3, FCMR, MICAL2, ZNF773, EXT1, POTEM, ARHGEF7, MOBP, INHBE, ELOVL6, GFER, KIAA0586, SPART, DPP10, ADGRG6, TRDN, TAMM41, NOP9, ZNF85, LINS1, SERPINB5, COG6, H2BW2, KCNE1, NDUFA3, NRDE2, HOXC4, ZNF652, TRPC4, GADL1, RASGRF1, OXNAD1, SSX2IP, ZNF432, MYEF2, RAC1, SKP2, SLC35D1, HNRNPA3, HYAL1, DBN1, ATP5F1E, C3orf22, NYAP1, MAP4, ESRP2, SLITRK6, PDCD2, HDGFL1, SMARCE1, BAG4, RGS6, FFAR4, INPP4A, KIAA2013, METTL21A, LAIR1, ZNF362, PRPF38B, OR13A1, TLE1, ATXN7L3, VCAN, TCAF2, CA12, STK24, OSGEP, ZNF155, LIN54, CREBL2, TMEM106C, KLHDC7A, LNPK, CEP63, SNX10, PSG4, CLN3, FAM76A, ACAD10, RPS6KA2, JAKMIP2, CYP20A1, DRC4, GALNT10, CRIM1, TPT1, CEP85L, POPDC1, DPYSL5, NSD2, PRR13, TULP3, JADE1, BAALC, GK, RHEBL1, RALGPS2, PGM3, MRPL43, BOC, SECISBP2, ANKRD28, TYW5, RAB34, SBK1, CEP70, SPA17, QKI, WDR45, VPS25, SPRY3, FKBP15, FOXP1, SORBS3, RSPO2, BDNF, STK26, NDUFA11, PRDM10, DCUN1D1, MPC2, C19orf12, GALNT15, TPTEP2-CSNK1E, MTUS1, HUS1, ZNF287, GNG4, CIMIP5, ZNF189, LOC102723996, RSPH9, GMCL1, BRIP1, GRIA4, MFSD2B, S100A3, ZNF879, SDR16C5, COLGALT2, PPHLN1, COCH, ARHGEF38, RBM15B, SERINC4, TMEM169, B3GALT1, KCNK3, ZNF709, KCNH5, ZBTB47, RIBC1, ATF3, FCGR2A, TFCP2, AK2, VIT, ELP4, SMC4, RAP1GAP, SLC9A2, LHCGR, PROB1, SLC12A6, ITIH6, ZNF831, PGLYRP4, ZMYND11, BEND4, CSNK1D, TTC9, RHNO1, GPX1, SH3RF3, TMEM196, RUNDC3A, ESPN, RNF24, TNIP1, KMT5C, POGZ, ZMAT3, DHX33, CABP4, STC2, OSCAR, SPDYE5, ADAMTS4, CDC42SE2, OPRK1, IRAK1, ASIC1, CAMKK2, KDM1B, SLITRK4, KCNMA1, CD99L2, LDAH, SFXN3, EXOSC3, SAP18, BCL2L2, ST3GAL6, GRSF1, NPR1, SPC24, SMPX, SUSD6, RABEP1, PNPLA8, SLC39A3, TSTD2, SCMH1, PTPRF, ATG4A, BTNL9, RAB27A, EML6, WDFY2, KIF3B, GATA4, TGFA, CEP19, ZNF280C, CEP152, DYRK3, GCNT1, ALG6, SLC16A7, ERBB3, AGER, CHRNA6, GABBR1, RSPO3, C1orf210, FGFR1, IGF1R, GABRP, GXYLT1, POLR3H, M6PR, OR10A2, IQCK, SLCO3A1, ZNF830, MFGE8, AP4S1, CNN1, PTCD1, FOSL1, CLIC5, MUC15, ATP11B, SLC28A1, RMND5A, BAIAP2, BAHD1, PPP2R2B, ZNF322, ENOX2, ITPR2, ARMCX6, DLK1, PRAMEF19, GLP1R, RRAGA, ZFP2, RHOH, MSL3, SYAP1, GBP2, SEC14L2, ZHX1, CCNYL1, PUS1, KCNK2, FRMD4B, GDE1, PLEKHA8, SC5D, LENEP, CACNG5, UBE2V2, GAPVD1, ABCA2, GCSAM, ZNF324B, OR8D4, COL4A6, SLC39A13, PCDHAC1, SOBP, LNX2, SLC2A4RG, LIMD1, MBD1, B3GNT9, HMHB1, GLIS3, CAB39, GHSR, NEU3, NEURL3, RNF103-CHMP3, GATC, LUM, SLC7A6OS, SEPTIN8, SAR1A, RPS6KA5, NDST3, ZNF689, RPH3A, ZBTB34, NKAIN2, L3MBTL4, MRPL42, PARM1, CYB5R3, RNF152, STEAP4, PALM2AKAP2, RPS15A, CHRM5, ATG16L1, PPP1R3E, CIBAR1, PIK3CA, INPP4B, PARP14, RITA1, DUSP4, TMEM72, ZNF518B, WDR41, TCF7, JMJD6, SAMHD1, ZNF548, MAP7D3, P3R3URF-PIK3R3, STK10, CBX7, BCL2L11, NAT9, ZNF284, GOLGA7B, ICE2, EEF1A1, KCMF1, CORO1B, HBS1L, KCNC4, SPDYE11, LPGAT1, GPR107, DCUN1D4, ZBTB25, CDRT4, COA1, ROBO2, ARK2C, POFUT1, GOLT1B, CAB39L, TRIM3, TSLIG3B, FOXP2, SZRD1, MGST2, ZZEF1, CPSF2, MXI1, LBP, C6orf120, PNPLA1, USP37, UPP2, TMPO, DCTPP1, ZWILCH, FBXO34, MPV17L, ZNF490, SPDYE15, SEMA5A, SSTR3, PCDH10, MAP3K9, XXYLT1, NUDT9, TARS2, PPA2, KLF6, DIS3, CYP7B1, SFTPB, NUCKS1, TFR2, SLC5A3, CTCFL, AGMO, ATP6V0E1, PLAAT2, TIMP3, GFPT1, IL2RA, PRKACB, GLIPR1, TRPC1, PTPRJ, ZNF593, RPAP3, MTR, OR6A2, LBH, UBE2D3, ADAM22, IGF2BP2, GNAS, TBC1D16, IGFBP5, DLG2, ACSL6, PSG8, PEX11A, GPRC5B, TM2D2, USHBP1, PAX5, OR11H4, SLC35D4, BRD1, NRL, ATG7, QTMAN, TRPM1, AIFM2, SERPINB8, KIF12, SEC14L4, ZDHHC15, NOL6, CD59, TGFBR1, MDGA1, MTMR9, SPDYE17, NIPAL2, ARMC8, GPR132, DTNA, VTI1B, OR2M3, TBC1D13, OSER1, UQCRB, MCAT, USP3, GVQW3, KCTD17, DUSP5, GIPC3, BLTP2, SUPT6H, MLH3, NF2, JPH3, RLN3, YOD1, ELP2, UPRT, MXRA8, SSR1, UBE2Q2, BACH2, MATR3, CD8B2, LIMA1, PLAAT5, ERCC8, ZFP82, NCOR1, TLR6, IREB2, IQCJ, ZNF146, AKT1, ENSA, SLC7A6, FCGR3B, CALM1, ZNF704, ETFDH, SF3A3, TMED7-TICAM2, MTMR10, APOO, OR2T29, DNAJC27, RASGRP3, ALDH1L2, CPD, TBPL1, GPR161, TMED3, MYRF, TRABD2B, DIO2, EIF1, OSBPL5, TM9SF3, TMCO5A
Column: mmc4.xlsx-Sheet1-Unnamed_11
Caption: Supplementary Table IV

Genes (427): CCR1, NUBPL, MARVELD3, BTN3A2, THRA, NYX, CFAP68, ABHD2, CABP4, GPRC5B, ENPP4, SLC4A8, GRIN2B, TMEM8B, CEP57L1, OAZ2, DCAF11, NUMB, CLDN16, AFF2, ATP5MC3, MTCL3, STX7, SYNDIG1L, FIGN, NRP2, LEP, CLVS2, TMEM39B, HNRNPA0, ACAD8, GNB5, DSN1, NFASC, HUWE1, CATSPER2, GORASP1, NTRK2, RPS6KA5, ZNF214, UBE2D2, SNTB1, SGIP1, RASGRP1, TOMM40L, GABARAP, PCDHGC3, C1orf50, ADSL, POU4F2, GTPBP4, DCTN5, SYT14, ATP5PB, GK5, CD274, MPV17L, DFFA, GINS4, HSPE1-MOB4, CD8B, DPH3, DYNLT5, RFFL, NCMAP, SARAF, GTF2H3, EFCAB11, NR3C1, NPIPB11, STAR, XIAP, PRRG3, FAF2, LSM11, HIF1AN, SPTLC2, SYT6, OR4M1, SUGP2, LRRC7, TNFSF8, RPA1, C22orf39, ARPIN, IL13RA1, SARM1, ITPR2, RAB3B, VPS36, PLP2, SEC24B, FBXO6, SIGLEC16, MYOZ3, ARHGAP44, NPEPPS, DDB2, QSER1, CBL, ZNF726, ANKFY1, GLYR1, CCDC134, GALR1, BRMS1L, NOX4, ORAI2, BTAF1, DCAF7, FRMD3, PAK5, NHLH2, TRIM67, ZNF830, KIF3C, GALNT2, DIP2C, GPR155, ZNF518A, NT5C1B-RDH14, P2RY10, TMEM170A, CGNL1, SELENOI, TUB, SCO1, TXNDC15, SLC35E3, PFKFB2, CALHM5, ZNF771, OR10G3, EMP2, XPNPEP3, NDUFB6, PAK3, ILRUN, NF2, GNE, HECW2, ZNF599, AGO1, ME2, GTF3C3, MTR, DENND4A, DGKI, SMARCA2, ANGEL1, FBXO32, SLCO1A2, RGS17, MTG2, HIPK3, CHIC2, RAB2A, DNMBP, PTCD1, CYP7A1, ZNF664, CYBRD1, MBNL3, APOBEC3A, CASR, N4BP1, S1PR5, PAFAH1B2, SP110, GRM4, KLHL5, GVQW3, KIAA0753, CCNT1, RABEP1, RPS6KA6, LACTB, MYOM3, QTMAN, CCDC152, GAB2, COMMD6, GSTO2, SLC37A2, CTNS, WWC1, RPGRIP1L, KLF3, DNAJC17, HSPA4L, KIAA0408, TRIM24, MCUR1, CDH12, TRAK1, SMG1, SLC60A1, KRIT1, ARX, GYG1, ZKSCAN8, PYGO2, SNRPD1, THAP5, AKAP13, INPP5F, RSPH3, RBBP4, MMAB, KLRD1, ENTPD4, MSL1, TNFRSF1B, CPSF2, GMEB1, PPP1R3B, COX15, RFX7, IL15, UBXN7, C10orf67, AVPR1B, KLRC1, CCL5, SLK, DGKE, SGSM1, BDNF, ANKS1B, IGSF3, MTRFR, FRK, SLC35H1, AMMECR1, GDPD4, TNFRSF21, OGFRL1, UBE2U, ERBB3, HNRNPDL, SLITRK4, DTD1, ANAPC16, DISP2, ZNF419, VPS18, TENT4B, ESR1, DYNC1LI2, CTC1, CTDP1, TMEM178B, AMIGO1, TP53I11, MAP3K2, GPATCH2L, RAB21, ZDHHC3, MESD, SLC45A4, ZIC3, B3GALT5, NEO1, PCDHGB5, PPIE, MAK, PIK3C2A, LDAH, PRUNE1, EMG1, TRIM4, IAPP, STX11, OR2B3, DDX24, DIP2A, VSTM2L, ENPP5, FAM204A, FKBP15, LIMS1, KITLG, PTCD2, ABCB11, FBXL22, TLE3, ERMN, PHF21B, HPS4, GGT6, MAGEB10, SLC11A2, RNASET2, TENT5C, TOX4, PRKAA2, LMCD1, LCOR, MTO1, DEK, CELF2, SH2D4B, NPNT, RXRB, SH2D7, VGLL3, ARHGEF37, WTIP, CDC42, ZBTB14, ANTXR2, ZNF736, SCAMP1, HYOU1, PPIP5K1, PPP1R3C, ZNF426, XPO4, MRRF, ZNF791, TCF23, LPIN2, MYO18A, CPOX, CORO1B, CEP250, SOX11, EZH1, TMED10, TYW2, NYAP2, NUCKS1, RAE1, NAP1L1, GJA5, BMP10, LENG1, PLEKHA6, CLPB, RPS29, FAM114A2, KDM2B, C1orf56, INPP5B, HOXD3, ZBTB25, ZNF260, SYT9, GXYLT1, LMLN, PCDHGA11, PDE3A, SHTN1, DAZAP2, MOB4, MED28, KLRC2, RRP8, OVCH1, CD8B2, HPSE2, CTH, HYCC1, DECR1, DOP1B, PRPF38A, RCAN2, IDH3B, SBSPON, TCERG1, PTK6, ERCC8, SNAPC1, LRRC63, TLK2, TMEM45B, ARL6, RFC2, ADAM23, NMT2, ITGB3, XKR4, LLPH, BMPR1A, ACSBG1, FAN1, MAGT1, SLC9D1, TPM1, CHRNB3, GEN1, EEF1A1, GPBP1, SLC6A8, MIPOL1, CDH7, IGSF9B, TMEFF2, WDR17, PEDS1, ARHGAP26, GNAL, AASS, C5orf24, MARK4, PIP4K2B, SLC16A4, DHX8, FSD1L, SLC35G3, SYN3, BRI3BP, NOTCH2NLB, COG3, HDGFL3, CKAP2L, ATXN3, ZBTB37, SMAD5, CHST12, SLC16A2, CAV1, PPIF, AP5B1, ZNF283, SPAG6, FBXO22
Column: mmc4.xlsx-Sheet1-Unnamed_13
Caption: Supplementary Table IV

Paper: PMC8489194 (part 3 of 3)
